Paper: PMC3624764
Gene lists read by software from the paper's tables and supplementary files (Rummagene). Names were converted to human gene symbols, whatever the organism studied; row order is not kept.

Column: v1.xml-Table_3-Gene
Genes (5): SCN5A KCNE3 CACNA2D1 CACNA1C KCND3
